Paper: PMC7585304
Gene lists read by software from the paper's tables and supplementary files (Rummagene). Names were converted to human gene symbols, whatever the organism studied; row order is not kept.

Column: 40364_2020_235_MOESM3_ESM.docx-0-Table_S3_LINE-1_hypomethylation_levels_with_the_methylation_of_other_ten_genes
Caption: in LINE-1 hypomethylation levels were observed with respect to any clinical features (Additional file **3**)  Additional file 3: Table S2. The correlation between LINE-1 hypomethylation levels and clinical characteristics
Genes (10): DCC, TAC1, COL1A2, MGMT, NMUR1, CDH1, GHSR, NPY4R, NPY2R, CCBE1

Column: 40364_2020_235_MOESM1_ESM.docx-0-Table_S1_Q-MSP_UMSP_Primer_List
Caption: Xceed Rapid DNA Bisulfite Modification Kit (TaKaRa, Tokyo, Japan). The primer sequences specific for LINE-**1**  Additional file 1: Table S1. Q-MSP/UMSP Primer List
Genes (11): MGMT, NPY4R, COL1A2, NMUR1, ACTB, NPY2R, GHSR, DCC, CDH1, TAC1, CCBE1
